Paper: PMC2452984
Gene lists read by software from the paper's tables and supplementary files (Rummagene). Names were converted to human gene symbols, whatever the organism studied; row order is not kept.

Column: ar2390.nxml--Cell_phenotype
Caption: Adhesion marker expression was more variable. Firstly, L-selectin (CD6**2**)  Relationship between day 8 Tck phenotype (MFI) and effector function (TNF-α production from co-cultured monocytes)CD25CD69HLA-DRCD62LCD18CD29CD49dCCR7CXCR4CXCR3CCR5
Genes (8): CCR5, CCR7, CD69, CXCR3, CXCR4, ITGB1, ITGB2, SELL
